Source: Rummagene, which extracts columns of genes from supplementary tables. Genes are given as human symbols even where the study used another organism, and not in the table's order.

Genes (6): DOLK DKK1 SI LTA STS LIPG
Column: resprot_v13i1e60099_app1.pdf-0-Unnamed_3

Paper: PMC11444125
